Paper: PMC13763940
Gene lists read by software from the paper's tables and supplementary files (Rummagene). Names were converted to human gene symbols, whatever the organism studied; row order is not kept.

Column: sciadv.aej2663_sm.pdf-31-Unnamed_0
Genes (6): HAVCR2, HNF1A, LAG3, PDCD1, TIGIT, TOX

Column: sciadv.aej2663_sm.pdf-33-Unnamed_0
Genes (8): AGBL3, CNOT6, N4BP2, NFKB1, NRG4, PDK3, PDXK, XYLT1

Column: sciadv.aej2663_sm.pdf-33-PDCD1
Genes (10): ATP23, COG2, ELAPOR2, EXD2, HDAC9, LCOR, NOL8, STARD4, UQCRC2, WDR47
